Paper: PMC7131892 (part 187 of 222)
Gene lists read by software from the paper's tables and supplementary files (Rummagene). Names were converted to human gene symbols, whatever the organism studied; row order is not kept.

Column: NIHMS1554664-supplement-Sup_DataSet_6.xlsx-Go_Neuron_BD-Unnamed_84
Genes (53): ACADL, ADCY6, ANGPT2, APOA2, APOA5, ATP6V1A, CALCA, CDKL1, CHRNA5, CNPPD1, COG1, COMT, DDX60, DNAJC15, DOC2A, ELMOD1, ERBB4, FGF2, FXYD2, GBP2, GFI1, GPD1L, GRK7, GTF2B, HAX1, HLCS, HTR1B, IST1, JMJD1C, KCNT1, KRT28, LIMD1, LRFN3, LRRK2, MAP1S, NEK4, ORMDL3, PCYOX1L, PEAK1, PNOC, PPIL1, PPY, RAB11FIP3, RAB29, RACGAP1, RECQL5, SERPINE1, SHH, SLC22A4, SMARCC1, SP1, TCL1A, TMED9

Column: NIHMS1554664-supplement-Sup_DataSet_6.xlsx-Go_Neuron_BD-Unnamed_85
Genes (53): APOA4, ARHGAP5, ARHGDIB, ASS1, ATF2, CATSPER3, CCL7, CCNA2, CHRM1, CHRNB1, CLCA2, CLK3, CYP26A1, DAZL, DISC1, DSG4, EGF, FES, FITM2, GCG, GNAT1, GNG13, GOLGA2, GSTO1, HAP1, HMGB1, JUP, KLHL24, LANCL1, LEP, MAPKBP1, MRAP2, NKD2, NPAS4, OGN, PARP9, PDPK1, PF4V1, PKD2L1, PLEKHG2, PRKCI, RAB32, RELA, RGS12, RYR1, SYT10, TNFAIP2, TRIM24, VCP, VRK1, VTI1A, ZDHHC1, ZNF281

Column: NIHMS1554664-supplement-Sup_DataSet_6.xlsx-Go_Neuron_BD-Unnamed_86
Genes (53): AASDHPPT, AGT, AKAP9, ANKRD1, AREG, ARRB2, ATF3, BAG5, BRMS1, CABP4, CAMP, CCDC88A, CDH4, CIP2A, COG7, DEFB104A, EGF, FABP12, FGF6, FGF7, FN1, FSHR, HIP1R, HNRNPA1L2, HYAL1, IL5RA, KCNIP3, KIF14, LIN7A, LRRK2, MAPK15, MYO5A, NF1, OSMR, P2RX1, PCK1, PPP1R9B, PRKD1, PSME2, PTPN2, RABGAP1L, RBM4, RHOQ, RPS6KA5, SIRT1, SLC25A27, SLC40A1, SPINK6, SPTBN4, TBC1D30, TNFSF8, TYRO3, ZDHHC12

Column: NIHMS1554664-supplement-Sup_DataSet_6.xlsx-Go_Neuron_BD-Unnamed_87
Genes (53): ACAD10, ADCY3, ADPRHL1, ARIH1, ARRB2, ATL2, BAIAP2, BCL10, CDH5, CDKN1A, CHRNA7, CHRNE, CXADR, DAPK1, DEFB104B, DHX38, EFNA5, EFTUD2, EN1, FABP9, FES, FOXC2, FOXO3, HYOU1, IGFBP3, IL2, INSR, KCNA1, KCNC3, KCNJ13, LMNA, MAP3K3, MSH2, MTTP, NGDN, OTUD4, PARK7, PGAP3, PKP3, PLOD2, PRM1, RAPGEF4, RIC8B, RLN2, RPL11, RYK, SCD, SCP2, SGK2, STK4, TANC1, TRAPPC11, YTHDF2

Column: NIHMS1554664-supplement-Sup_DataSet_6.xlsx-Go_Neuron_BD-Unnamed_88
Genes (51): ACAP2, ARFGAP1, ASIC2, CCND2, CDC20, CEP104, CNEP1R1, EFNA5, FOXO1, GNA13, GRIA1, GRIN1, HHIP, HSD3B7, IFI16, IGFBP1, IST1, KRT76, LHCGR, MAP1B, MAP1S, MAPK14, MDK, MED1, MTOR, NFKB1, PARP1, PIANP, PIK3R5, PLK1, PRKD1, PTDSS1, REEP6, RLN1, RXFP1, S100A8, SLC30A8, SLC9A2, SS18L1, STK4, STX18, STX2, TDRD1, TRIM72, TXNL4B, TYMS, UNC13D, UVRAG, VPS8, ZDHHC3, ZNF326

Column: NIHMS1554664-supplement-Sup_DataSet_6.xlsx-Go_Neuron_BD-Unnamed_89
Genes (52): AHCYL2, ANG, AP3S1, ARL1, BTRC, C2CD2L, CACNG1, CALCA, CBX6, CREM, CSNK2A1, CTNND1, CXCL12, DDT, ECT2, EIF4A3, ERBB2, FABP7, FOXA2, GFI1, GHRL, GRK1, HIP1R, ID2, KCNA2, KRT6B, MAP1A, MAP2K1, MAPKAP1, NKX6-1, NTRK2, NUP50, OPA1, PARK7, PEX7, PIGX, PPARGC1A, PPP1CC, PRKAA1, RAB5B, RALB, RGCC, RPL22, RPS27A, SENP7, SHMT1, SLC39A5, SMYD3, STK11, SYT15, UBC, VPS11

Column: NIHMS1554664-supplement-Sup_DataSet_6.xlsx-Go_Neuron_BD-Unnamed_90
Genes (52): ABCA1, ADAM8, CACNA1D, CHP1, CHRNA7, CRIM1, DAGLB, EXOC3L4, FBXO22, FGF8, GABRA4, GART, GNG2, GPR84, GRB2, H2AC21, HBEGF, HESX1, IL23A, KCNC3, KCNQ4, KIF14, KRT79, L3MBTL3, LDB1, MAX, MMP15, MSH6, MYLK2, NEK9, NKX3-1, NPRL2, NUP35, P2RX3, PLA2G2D, PLIN5, PLK2, RAB35, REG3G, SAMD4B, SEC14L2, SH2D3C, SHTN1, SLC12A6, SLC17A8, SRPK1, STX5, SYT4, TMED10, TUBA1B, TXNL4A, VAV1

Column: NIHMS1554664-supplement-Sup_DataSet_6.xlsx-Go_Neuron_BD-Unnamed_91
Genes (51): ANG, BCL11A, BECN1, CALR, CCND2, CD109, CDCA5, CLCN3, CPLX3, CYB5B, CYB5R3, DCPS, DGKI, EIF4EBP1, FGF1, FGF6, FTCD, GPX1, HAX1, HMGCL, HSPD1, KRT73, LRRK2, MAP1B, MC5R, NEURL1, NOD2, PAK5, PBK, PDC, PDK1, PIGO, RAB38, RGS4, RHCG, RTKN, SF3B4, SHH, SIRT1, SMARCAD1, SOCS3, SORT1, SS18L1, SSTR1, SYTL3, TBC1D2, TH, TRAPPC12, TULP1, VWC2, ZNF148

Column: NIHMS1554664-supplement-Sup_DataSet_6.xlsx-Go_Neuron_BD-Unnamed_92
Genes (52): APOC2, ATG14, ATG4B, ATXN7, AXIN1, CALR, CATSPERG, CHRM2, DKK1, DUSP1, ELMOD3, ELOC, ENDOU, ENPP1, FMN1, FOLR1, FOXQ1, GPR65, H2BC21, HMBOX1, JAK2, KCNB1, KRT5, MAPKAP1, MELK, MEX3D, MIOX, NDOR1, NLRP7, P2RX4, PDGFRB, PIK3R1, PRKAA1, PTK2, RAB22A, RAB33B, RIOK3, RPE65, SERINC5, SERPINC1, SHC1, SLC14A1, SLC22A2, SLC8A2, SLFN14, SMURF1, SNRNP200, SOCS1, STIM2, TNIP1, VAMP2, VPS39

Column: NIHMS1554664-supplement-Sup_DataSet_6.xlsx-Go_Neuron_BD-Unnamed_93
Genes (48): AKAP7, AKR1C3, APOL1, ATP6V0A2, CD69, CSF3, DLG4, DQX1, EGFR, EHHADH, EIF4ENIF1, EPHA7, ERBB2, FMN2, GGT1, GLRB, GNAL, GRM6, H1-10, IL26, IL6R, IRGC, KRT26, MFHAS1, MTOR, MYO9B, NFIL3, NPRL3, NRP2, OTUB1, OXTR, PCSK9, PENK, PIM3, PPP1R9A, PRKCD, PTK2B, RAB3GAP1, RAB43, RO60, SLC25A32, STK24, STX3, TCF7L2, TEK, WDR24, WNT10B, ZNF503

Column: NIHMS1554664-supplement-Sup_DataSet_6.xlsx-Go_Neuron_BD-Unnamed_94
Genes (48): ADCYAP1, ADRA2C, ATF4, ATP1B1, ATP6V0C, B4GALT2, BACH1, CASQ2, CCN2, CCT7, CD86, CFL2, FOLR2, FOXO6, GALR2, GOLGB1, IFNG, KCNE2, KCNIP3, KRT10, LONRF2, LUC7L2, MAPK3, MAPK8IP1, MFHAS1, MIXL1, MTOR, P2RX3, PLA2G3, PURA, RANBP1, RGS9, SGSM1, SOS1, SPINT1, SPTLC2, SRC, SYT4, TBCC, TCP1, TGFBR2, TIMELESS, TIRAP, TKFC, TNIP2, TSC2, ZDHHC16, ZNF219

Column: NIHMS1554664-supplement-Sup_DataSet_6.xlsx-Go_Neuron_BD-Unnamed_95
Genes (49): ALDH1A3, AQP1, ATP6V0D1, CHRM3, CHRNB2, CKB, CNTF, CRY2, CWC15, DOC2B, EIF2AK4, ERRFI1, ESM1, FRS2, GFI1B, HSPH1, IL17A, IRS2, KRT3, LGALS9, LGMN, MTDH, MUC1, NME2, OPRM1, OTOF, PATZ1, PGF, PHKB, PIGG, PIKFYVE, PLK3, POU4F2, PRKACB, RAB17, RGS8, ROR1, SLC4A10, SOCS5, STK11, STX4, TBC1D10A, TBC1D21, TIRAP, TMEM109, VPS4B, WNT3, ZFP36L1, ZNF202

Column: NIHMS1554664-supplement-Sup_DataSet_6.xlsx-Go_Neuron_BD-Unnamed_96
Genes (46): ACADL, CCK, CEBPG, CLU, COL1A2, CTSH, CXCL8, CYTH4, EEF2K, EIF4EBP1, GGT6, GPLD1, GPR161, IL17F, ILK, ITGA9, ITPK1, KCNIP2, KLK12, KMT2A, L3MBTL1, LEP, LTBP2, MED13, MYOD1, NME2, NSMF, PANX1, PICK1, PTEN, RAP2A, RBBP6, S100B, SIPA1L2, SLC18A3, SLC30A3, SLC31A1, SORT1, SP2, TAFA4, TBC1D2B, TCF7L2, UBC, UBXN2A, UHMK1, YTHDF3

Column: NIHMS1554664-supplement-Sup_DataSet_6.xlsx-Go_Neuron_BD-Unnamed_97
Genes (46): AAK1, ADORA1, ALDH6A1, ASIC1, BCKDK, BMP5, BMPR1B, CCL7, CEP57, CHRNG, CLIC4, COMMD1, CREB1, CWC27, FBXW8, GGA1, GPR21, GSTM4, H1-7, HIF1A, KCNJ5, KRT16, LDB3, LMNA, LRRK2, NANOS3, NR3C1, OTULIN, P2RX4, PECR, PLCL2, PTK2B, PTPRJ, RGS4, RRAS, RRM1, SLC26A1, STK3, TBC1D16, TRPM4, TTLL1, TWF2, UBB, UCN2, ZDHHC14, ZNF668

Column: NIHMS1554664-supplement-Sup_DataSet_6.xlsx-Go_Neuron_BD-Unnamed_98
Genes (46): ANK2, API5, BTBD8, CCL2, CDKN2C, CUX1, EIF4EBP1, ELOVL4, ENPP1, EPHA4, EPHA7, FABP1, GABARAPL1, HAS2, HCN1, HNRNPA2B1, HPS4, ITGB1, KRT8, LCE1A, LRP1, LY96, NPY4R, PLA2G4F, PLTP, PRRT2, RAB3GAP2, RHOJ, SCP2, SESN2, SGK3, SIRT7, SLC10A7, SMARCC1, SPINT2, SREK1, TBC1D17, THAP11, TIAM1, TRPV4, VCPIP1, VEGFA, VIP, XRN1, YY1, ZDHHC21

Column: NIHMS1554664-supplement-Sup_DataSet_6.xlsx-Go_Neuron_BD-Unnamed_99
Genes (44): ACVRL1, ATF7, ATP6V1E2, CCL8, CCN6, CCNB1IP1, CDK5, CTNNB1, CXCL6, DDX19B, DNAJC28, FGG, GCGR, GNA12, IL18, ITGB1BP1, KCNA1, KRT14, MECR, MME, NANOS1, NFXL1, NKD2, NLRP7, NTSR1, PARK7, PDCD10, PIK3AP1, PKN1, PLA2G1B, PLK3, PPARG, PTK2B, RAB8A, RASAL3, RGS8, RHOT1, RIPK2, SPPL3, TERT, TRIOBP, TRRAP, UBE2B, ZDHHC22

Column: NIHMS1554664-supplement-Sup_DataSet_6.xlsx-Go_Neuron_BD-Unnamed_100
Genes (44): ABHD17C, AKR1C2, ARAP3, BMP4, CCAR2, CCL1, CITED2, COLEC12, CX3CR1, DAPK1, ECT2, EGFR, ENC1, EPB41, FGB, GBA1, GLMN, GSTA4, HAO1, HAO2, HBEGF, HTR7, IGFBP6, IKBKB, INS, KATNB1, KRT12, LDB1, MICALL1, OPRD1, PDE4DIP, RAP1B, REC8, RRP8, SCNN1A, SDC4, SLC12A4, STOX1, SYDE1, TRIM32, TWIST1, UNC13B, VAMP5, ZNF692

Column: NIHMS1554664-supplement-Sup_DataSet_6.xlsx-Go_Neuron_BD-Unnamed_101
Genes (43): ACADM, ADAM8, ADM, AMFR, AQP3, ARRB1, CACNB2, CCL11, CEBPB, DUSP1, EREG, GABRR2, GAK, GBX2, GNAI2, GNG13, H3C14, HVCN1, KCNC4, KRT77, KYAT1, MACO1, MAGEF1, MBOAT4, NDRG3, PDCD5, PDGFB, PDPK1, PGLYRP3, PLCB4, PPY, PRKAA1, PRMT1, RGSL1, SDC4, SLC26A7, STK3, STXBP6, THBS4, U2AF1, VASN, YTHDF2, ZNF217

Column: NIHMS1554664-supplement-Sup_DataSet_6.xlsx-Go_Neuron_BD-Unnamed_102
Genes (41): ABCD3, ADAR, ANGPT1, ANKRD27, APOLD1, ARIH2, ASIP, BHLHA15, BMP4, CACNB3, CALM3, CEBPB, CEP120, CFL1, CNNM2, COL3A1, CRY2, DRD2, EIF4A3, FGFRL1, FOXP1, GCHFR, GIGYF2, IGSF21, IL12B, ITGB2, KAZN, MAP4K1, MBOAT1, MYBBP1A, OPRM1, PABPC1L, PF4V1, PLCG1, SGSM3, SLC12A4, STX8, TBC1D15, TSC1, TUBA4A, VAMP2

Column: NIHMS1554664-supplement-Sup_DataSet_6.xlsx-Go_Neuron_BD-Unnamed_103
Genes (42): ACOT8, AREG, BMPR1B, CAT, CCL19, CCR7, DAG1, DPM3, ERCC2, GBA1, GNG11, GPHA2, GPSM1, GPSM2, H2BC18, HINFP, HTRA4, IL18RAP, IL4, KCNS1, LIN7C, NCF4, NPLOC4, PIK3AP1, PIK3C2B, PIWIL1, PLA2G5, PLPPR5, RPTOR, S100A1, SCN11A, SLC19A1, SLC26A8, SPRR2B, SRSF2, STOX1, SYT9, TCFL5, TGFB1, TRIM71, VAMP4, ZEB2

Column: NIHMS1554664-supplement-Sup_DataSet_6.xlsx-Go_Neuron_BD-Unnamed_104
Genes (42): ADGRE2, ADRA2A, ALOX12B, ANG, ARHGAP9, CDC25B, CNR1, CSF2RB, DMPK, FGF18, FIGN, GNGT1, GPR37L1, GRM5, HTRA3, IL2, IL5, KRT39, LMF1, MAGOH, MYD88, NEUROD1, NKX3-1, NLRX1, OVOL1, PIK3R2, PIN1, PLPPR4, POSTN, PPP3CA, PRKD1, RAD23A, RHAG, SACK1C, SLC12A5, SOD1, SOX18, ST14, STAT5B, STK25, TSNARE1, ZRANB3

Column: NIHMS1554664-supplement-Sup_DataSet_6.xlsx-Go_Neuron_BD-Unnamed_105
Genes (41): AAMP, APOA1, ATL3, ATP5F1E, AZIN2, BAG4, CAV3, CEP250, CLIC5, CPEB1, DRD3, E2F1, EMX2, ENDOG, FBXW7, FCRL3, FGF1, GABARAPL1, GNAI1, HAGHL, INSR, KRT35, LARS1, NFE2L2, PLAAT3, POLK, POT1, PRELID1, PREX1, PYGO2, RAB3A, RANGAP1, RELA, SATB1, SLC22A9, SP3, SYT12, VAMP8, VRK3, ZDHHC20, ZNF326

Column: NIHMS1554664-supplement-Sup_DataSet_6.xlsx-Go_Neuron_BD-Unnamed_106
Genes (41): ACVRL1, ADRA2A, APOE, ARHGAP40, CACNB3, CCNT1, CDH2, CHRNA5, CNR1, CRYM, CWC22, DHFR, DYRK1B, EDNRA, EIF2S1, ERRFI1, FIBP, GABRG2, GHRH, KCNK15, LORICRIN, LRRC14, MAP6D1, NRG1, OPN4, PELI3, PPARGC1A, PRKN, PTPRF, PYHIN1, RASL11B, RELA, RUVBL2, SIPA1L3, SOS2, STC2, TBC1D10C, TMED9, TSKS, TYMS, WFDC2

Column: NIHMS1554664-supplement-Sup_DataSet_6.xlsx-Go_Neuron_BD-Unnamed_107
Genes (41): ADCY10, AKT2, ANK3, CBL, CELF4, CLCN2, COL5A1, DAAM1, DENND1A, DNAJC2, DTX3L, DYNC2H1, EIF4A3, EIF6, ESRRA, FGF23, KCNMB3, KIT, LSM6, MTHFR, OCA2, PARK7, PDE1B, PGLYRP2, PIN1, RIPK3, RIT2, RNF112, SAMD9L, SHCBP1, SLC10A2, SPRR2E, TRAF6, TRIP10, USP7, VASN, WFIKKN2, WNT2B, WNT5A, ZDHHC23, ZNF703

Column: NIHMS1554664-supplement-Sup_DataSet_6.xlsx-Go_Neuron_BD-Unnamed_108
Genes (41): ADAP1, AJUBA, CPQ, DBH, DMAC2L, DST, EIF4EBP3, FGF12, FNDC3A, FOXE1, GFI1, GOT1, HACL1, HAP1, HNRNPK, INSM1, KCNIP3, KCNK3, KCNN3, LIPN, LRRK2, MDK, MTHFR, NOTUM, NR4A3, NRG2, OTP, PITX2, PRKD2, PTH, RAB2B, RAP1A, RBPJ, RGS13, RIN3, RPTOR, SLC38A2, STX19, SUMO2, TUBA4A, XPOT

Column: NIHMS1554664-supplement-Sup_DataSet_6.xlsx-Go_Neuron_BD-Unnamed_109
Genes (41): ACAT2, API5, ARHGEF2, BPNT2, C8orf88, CALCA, CALR, CDC42EP1, COX6B1, CSPG5, DNAJB6, DSC2, FGF17, FGFBP3, GRM1, GTPBP3, HCN3, HES3, HMGB2, ID4, KATNAL1, KCND3, KCNJ13, KCNK3, LIPK, LRRK2, MAPKAPK2, MAPT, MARVELD2, MAST1, MMACHC, MYO18A, OPN5, PIGP, PIPOX, PRKRIP1, RABGGTA, RAF1, SOD1, TNN, UBE2N

Column: NIHMS1554664-supplement-Sup_DataSet_6.xlsx-Go_Neuron_BD-Unnamed_110
Genes (39): A2M, ADGRF1, ANGPTL3, AZIN2, CCL13, CCNT1, CHN1, CNGA3, CTSS, EPHX2, GRK4, GSK3A, GSTA5, HAND2, HTT, IL1A, IL23A, INSM1, IPO4, JUP, KCNJ16, KRT40, MTR, NR2F1, P2RX4, PAK5, PINK1, PPP3CC, PRKAA1, PTEN, RAB39A, SLC1A4, SQLE, SRRM2, SVIP, TSNAXIP1, TUBG1, WNK4, ZDHHC17

Column: NIHMS1554664-supplement-Sup_DataSet_6.xlsx-Go_Neuron_BD-Unnamed_111
Genes (40): ADCY10, ANKFY1, ARHGAP22, ATP2A2, CCL20, CDK5, CDK6, CDKN2D, COPS5, COX7C, DDRGK1, DISP1, DKKL1, DLG4, ECHDC2, FGF6, FGFR4, GCH1, GNG5, GRIN3B, HNRNPA1, KIF3B, KMT2A, KRT25, LRRN4, MAPK11, MYPOP, NCOR2, NOD1, OCA2, PGLYRP4, PLA2G4E, POSTN, PPARA, PRKCA, SCN1A, SCN5A, SF1, UBXN2B, USP19

Column: NIHMS1554664-supplement-Sup_DataSet_6.xlsx-Go_Neuron_BD-Unnamed_112
Genes (39): APOD, ARHGEF16, ARHGEF7, C12orf76, CD80, CGB2, CLTA, COL4A1, CTHRC1, CXADR, DSTYK, DYNLRB1, ENDOU, FGF19, GATA2, GPR26, GSTM1, HCN3, HYAL3, KCNC4, MDM2, NDNF, PCOLCE, PIAS4, PIK3CG, POMC, PRPF40A, RAN, S100A9, SLC22A4, SLC4A10, SMURF1, SNRNP48, SPINK9, TBC1D28, TMEM175, TNFAIP3, USP6, ZBTB7A

Column: NIHMS1554664-supplement-Sup_DataSet_6.xlsx-Go_Neuron_BD-Unnamed_113
Genes (39): AGFG2, AKAP9, BLM, CNGA3, CSNK1E, DACT1, DDX19A, FABP3, FGF9, GCG, GLUL, GPR78, HNRNPR, IL1RAP, IL26, INAVA, KCNQ4, KRT6A, LHB, LLGL1, MST1, MYB, NPAS4, PGAP1, PRKAG2, PROM2, PSMG1, RAB25, RAB5A, REG4, RFC3, S100A13, SH3BP4, SLC22A5, SULT2A1, TRAT1, UVRAG, ZBTB1, ZFPM1

Column: NIHMS1554664-supplement-Sup_DataSet_6.xlsx-Go_Neuron_BD-Unnamed_114
Genes (39): ADCY8, ARG1, ATG7, CDT1, CEBPA, CENPW, CGB3, CIB2, CNIH2, CPLANE2, CRHBP, EFEMP1, ERN2, ERO1A, FOXS1, GNGT1, GPHRA, GSTM3, HNRNPH1, ICOS, IFNG, IGF2R, KRT81, LRFN3, NUTF2, OTUD4, PIK3CA, PLK3, POU3F2, PRKAG2, RAF1, RUNDC1, SESN2, SLC4A10, SLC5A5, SLC7A7, SRC, TGFBR1, YWHAH

Column: NIHMS1554664-supplement-Sup_DataSet_6.xlsx-Go_Neuron_BD-Unnamed_115
Genes (38): AGAP3, AMH, ATF4, ATP1B2, BRIP1, CCNH, CD34, CEND1, CHRNB4, CLDN8, CPLX2, CTNNB1, DIO1, F2RL1, FOXO3, FST, GNA14, HNRNPF, HYCC1, ISYNA1, MST1R, NPPA, PARD6A, PDGFA, PELI1, PIGN, RAB5A, REG1A, RPTN, RWDD1, SCAF8, SPRY2, SYNGR3, SYT15, TBC1D13, TBC1D5, TESK1, TSHZ1

Column: NIHMS1554664-supplement-Sup_DataSet_6.xlsx-Go_Neuron_BD-Unnamed_116
Genes (38): ADAMTS8, ARHGAP21, ASF1B, BMP8B, BMPR2, BNIP3, CASQ2, CATSPER1, CKMT1A, CTSV, DPP6, ENHO, GNAQ, GPAA1, HIP1, HPN, IRAK4, KRAS, LLGL1, MAPK8, MEGF11, NF2, OPN1SW, OPRM1, PDGFRA, PHB2, PKD2, PSD2, RICTOR, SAMD9, SF3B5, SPDYE1, SPRR2A, TLR3, TMEM108, TSC2, TWIST1, ZNF746

Column: NIHMS1554664-supplement-Sup_DataSet_6.xlsx-Go_Neuron_BD-Unnamed_117
Genes (38): ACADS, ACTN4, ADORA2A, AGAP2, ARTN, BMPR1A, BNIP3, CNNM4, CRHBP, DHFR, EIF2AK4, FZD9, GGA2, HIGD1A, HNRNPA3, HSP90B1, HTR5A, IL17A, KIF4B, KLF9, MAP3K3, MTPN, MYORG, NMD3, PIM1, RAP1GAP2, RRAS2, SERPINE2, SH3PXD2A, SPRR2F, SVIP, SYT3, TBR1, TGFB1, TRIM16, TRPM6, TTBK1, ZBTB2

Column: NIHMS1554664-supplement-Sup_DataSet_6.xlsx-Go_Neuron_BD-Unnamed_118
Genes (37): AGT, ARL8B, ARRB1, ATP6V1E1, CACNA1D, CD1D, CHST12, CHUK, DYNLT1, EIF6, EREG, FASLG, FKBP1B, GABARAPL1, GPX1, HERC1, IL17F, INO80, ITGB3, KCNA2, LCAT, LRRK2, LSM3, MAP3K8, MOGAT3, N4BP3, NOD2, NR4A3, PITRM1, RFNG, RNF112, SLC2A4, SPMAP2, STOX1, TBC1D14, TBC1D26, ZBTB20

Column: NIHMS1554664-supplement-Sup_DataSet_6.xlsx-Go_Neuron_BD-Unnamed_119
Genes (36): APOL6, BMP5, CD300A, CKMT1B, COX4I1, CPLX2, CRH, DMXL2, DNMT3A, ECHS1, GAD1, GBA1, GNAT2, GPNMB, GPS2, IL6R, ITGAV, KCNC1, KCNIP2, PLRG1, PLXNB2, PPP2R1A, PRKAG2, RET, RPS6KB1, SLC39A5, SLC8A1, SPRY2, TBC1D12, TNFSF4, TRAF6, TSHZ2, UBA52, VAMP2, WASF2, ZNF350

Column: NIHMS1554664-supplement-Sup_DataSet_6.xlsx-Go_Neuron_BD-Unnamed_120
Genes (33): AIPL1, ARF3, ARHGEF10, ASCL2, BCL11A, BDNF, CACNA1B, CCN3, FADD, FRS2, GIT1, GRIA2, HOGA1, HTR6, IFT56, IRGM, KCND2, KCNK4, MAP1LC3B, MAP2K6, MMD2, NENF, NF1, PLD2, POR, PRPF8, PSD2, PTH1R, RGS22, SLC34A1, TDG, TYRP1, VEGFA

Column: NIHMS1554664-supplement-Sup_DataSet_6.xlsx-Go_Neuron_BD-Unnamed_121
Genes (33): ABAT, ABI1, ACVRL1, APOA1, AQP5, ARHGEF18, ATP6V0A2, C5AR1, CACNA1B, CCN6, CDKN2D, CYP17A1, DDX23, EIF3C, FSCN3, GATA3, GSTA1, HSPH1, ILK, IVD, KCNC3, KCNJ5, MAPK10, MTSS2, PIGY, PTGIR, RAB2B, RERG, RUNDC3A, TNIP2, TP53, TPMT, ZFP90

Column: NIHMS1554664-supplement-Sup_DataSet_6.xlsx-Go_Neuron_BD-Unnamed_122
Genes (33): AANAT, ATP1A4, BSND, CCND1, DOC2B, DRD2, EGR1, ERLIN1, FGFBP1, GNL2, GRIN2A, GSTA2, HBEGF, HSF1, IGF2, ITGAM, ITGB3, P4HB, PDPK1, PLPPR3, PTH1R, PTK2B, RGS9, RIN2, RPTOR, SART1, STING1, SYT5, TBC1D17, TTR, TXN, USP42, ZNF335

Column: NIHMS1554664-supplement-Sup_DataSet_6.xlsx-Go_Neuron_BD-Unnamed_123
Genes (32): ADCY7, AGAP2, APOE, ARHGEF11, AXL, CCL8, CCN2, CHRNA2, CUBN, EEF1G, GPM6A, HIPK3, HSF1, JUND, KCNQ3, KIF1A, KSR1, MMP7, MYT1L, NOBOX, PMAIP1, POU3F3, PPP6R1, PTGER1, RIPK1, SF3A3, SLC38A2, TAOK2, THBS4, UBB, VANGL2, ZFP36L1

Column: NIHMS1554664-supplement-Sup_DataSet_6.xlsx-Go_Neuron_BD-Unnamed_124
Genes (31): ANKRD27, APOC1, ARRB1, ATG7, CD14, CX3CR1, DISP3, FAM20A, GALNTL5, GHRH, GPM6A, GTF2H1, IL12B, ITPR2, KCNJ8, KCNK12, LRRK2, MINPP1, P2RX4, PPARA, PRPF39, RAC1, SAG, SOD1, SSTR5, STARD13, TGFA, THBS1, TOB1, UNC13A, VTI1A

Column: NIHMS1554664-supplement-Sup_DataSet_6.xlsx-Go_Neuron_BD-Unnamed_125
Genes (32): ADCY9, AGAP3, ANK3, C1QL1, CAMKK2, CD63, CDK2, CLDN1, DENND3, EGLN2, ERO1A, GJA8, HELT, HMGB1, IRS1, KCND2, KPNB1, MAP2K5, MSTN, PDE4D, PRKCE, RALB, RCVRN, RIT2, RNPC3, SESN2, SPIN1, SPP1, TP53, TRIM71, TUBB2A, UBE4B

Column: NIHMS1554664-supplement-Sup_DataSet_6.xlsx-Go_Neuron_BD-Unnamed_126
Genes (31): ATP1A1, CDKN1B, CYTH2, DDRGK1, FGF2, FGF23, FGG, GJA3, HACL1, IL4, KCNC3, KCNH3, KCTD11, LAMTOR3, LARS1, LPAR1, NPHP4, NWD1, OXER1, P2RY12, PNPO, PTPRO, RAP2A, RPTOR, SCN10A, SLC25A27, TGFBR1, THBS1, TUBB2B, UCN2, ZNF239

Column: NIHMS1554664-supplement-Sup_DataSet_6.xlsx-Go_Neuron_BD-Unnamed_127
Genes (30): ADORA1, AKT1, CCK, CLCC1, EBF2, FGA, GALK1, GTF2H3, IL5, KCNMB4, LRRC4B, MDM4, PGF, PLCE1, PPARG, PPP1R1B, PRPF40A, PTK2, RAB30, RIT2, SERPINA10, SKOR2, SOX9, SRD5A1, TBC1D9, TESK1, THY1, TNPO2, VAV3, ZGPAT

Column: NIHMS1554664-supplement-Sup_DataSet_6.xlsx-Go_Neuron_BD-Unnamed_128
Genes (31): ATP1B1, CCR1, CDKN2B, CLN3, DDC, DOCK2, EFR3A, EGF, FGB, FGF1, FGF7, HES5, HOMER1, HSD17B1, HVCN1, IL1B, IL2, JAK3, LIME1, LYN, MTOR, NME1, NRG4, NRGN, PRKAA1, PRKAB1, RAB1A, SETX, SLC51A, SLC9A5, TGFB3

Column: NIHMS1554664-supplement-Sup_DataSet_6.xlsx-Go_Neuron_BD-Unnamed_129
Genes (29): ALOX12, ARHGAP32, ARL3, CATSPER4, CLDN19, CLEC7A, COX5B, CXADR, DLG4, DUSP6, GRIK3, GRM1, GUCY2D, ID1, INSL6, INSR, ITPR2, JTB, MAK, MET, OPA1, PCSK6, PLEKHA1, PRKAA1, SCAF8, SESN3, STC2, TBC1D19, ZBTB14

Column: NIHMS1554664-supplement-Sup_DataSet_6.xlsx-Go_Neuron_BD-Unnamed_130
Genes (29): ADGRB3, ARRDC4, BECN1, CPEB1, FADS1, GRIA1, GRM2, INPP5K, INSL4, ISY1, KCNJ2, LRRK2, MAPK14, MYD88, NEURL1, NFKB1, PARP1, PCNA, PIK3CD, RAPGEF2, RHOF, SCN2A, SEC61B, SLC9B2, SMAD4, SNAP25, THY1, WNT5A, ZNF536

Column: NIHMS1554664-supplement-Sup_DataSet_6.xlsx-Go_Neuron_BD-Unnamed_131
Genes (28): AGAP2, APP, CASP9, CCL19, CTSC, FGF12, FOXO1, HPGD, IFNA6, INPP4B, KCNS1, KIF5A, NPY1R, NRGN, PHB2, PIK3C2B, RELA, REM2, RPS2, SCN7A, SREBF2, STK38, SYT11, TBC1D13, TPRKB, TRAF2, TRPV1, ZMIZ1

Column: NIHMS1554664-supplement-Sup_DataSet_6.xlsx-Go_Neuron_BD-Unnamed_132
Genes (27): APOA5, BCO2, CBLB, CCN1, CCNA2, CCT8, CILK1, EFL1, EPHB1, HPSE, HTR4, IFNA8, IMPACT, KCNK15, KL, KLF2, PDE6A, PDPK1, RAPGEF2, RGS8, RIC1, SCRT2, SLC2A8, SLC4A2, SYT4, UBA52, WNT3

Column: NIHMS1554664-supplement-Sup_DataSet_6.xlsx-Go_Neuron_BD-Unnamed_133
Genes (27): ADCY1, ADCYAP1, APOA4, AQP1, AQP3, ATP6V1G1, ATP8A2, BEST3, C1QTNF1, CCNC, CHRM3, CSPG5, GNAI1, HTR2B, IMPA1, KLF10, PTPRF, RAD51C, RGP1, RHOT2, SC5D, TIAM1, TLR10, TNFSF18, TNIP1, WWP2, ZFYVE27

Column: NIHMS1554664-supplement-Sup_DataSet_6.xlsx-Go_Neuron_BD-Unnamed_134
Genes (27): CCND3, CNGA1, EPHA1, FXYD2, GARNL3, GPER1, GRIA1, HDGF, HSD17B4, KCNC2, KDR, KLHL24, LEP, LRP8, MADD, OSBP, PDE6B, RAB13, RAPGEF1, RPTOR, RRAGA, SEPTIN4, SYT6, TLR6, TNFSF11, TRPV5, VMA12

Column: NIHMS1554664-supplement-Sup_DataSet_6.xlsx-Go_Neuron_BD-Unnamed_135
Genes (27): ABCA1, APOA5, BTC, CDH16, CPEB2, DGKI, DVL1, EGLN2, ELMOD1, ERBB2, FBLN7, IL1A, KCNB1, KIF5A, KRAS, NLRP6, NPPB, P2RX4, PDGFRA, PLN, PPAT, PRP4K, RIT1, RPS6KB1, SACK1A, SLC5A6, TMEM175

Column: NIHMS1554664-supplement-Sup_DataSet_6.xlsx-Go_Neuron_BD-Unnamed_136
Genes (26): APOA4, ARHGDIB, ARL8A, ARRB1, ATF4, BRAF, CCL20, CD19, GRIN3A, HCN4, HPS1, IAPP, KCNC1, KLB, MEN1, MICAL1, MYO1A, PRKAR1A, SLIT2, SOD1, TCF7L2, TIAM1, TRAF6, TSHR, TTK, USF1

Column: NIHMS1554664-supplement-Sup_DataSet_6.xlsx-Go_Neuron_BD-Unnamed_137
Genes (26): AKT1, ARHGAP20, B4GALNT1, CHKA, CHRNA10, CLK4, DDX25, DPYSL5, EIF2S1, GLRA1, GPR176, GRB2, NOD2, NOS1AP, NPTN, POMC, PTPRJ, RAB11FIP2, RHOB, RNF112, SLC38A4, STX11, TBC1D30, TNFSF10, UBE2N, WNT9B

Column: NIHMS1554664-supplement-Sup_DataSet_6.xlsx-Go_Neuron_BD-Unnamed_138
Genes (26): AGT, APOBEC1, ARHGAP29, BHLHE40, CD28, CNNM4, COPA, CSNK1A1, DAO, FGF8, GALR1, GCG, GLUL, KCNA5, KCNC1, LPO, LRP8, NPLOC4, NPS, PRKAA2, PRKACB, RALB, RSPO3, SLC24A4, TAOK2, ZBTB16

Column: NIHMS1554664-supplement-Sup_DataSet_6.xlsx-Go_Neuron_BD-Unnamed_139
Genes (26): AQP2, DDX6, DGKB, DYRK1A, EFEMP1, ERBB4, GBF1, GRK7, KCNB1, LMO4, MC4R, MEIS2, MVK, NPY, PREB, RABL2A, RIC8B, RSPO2, RTL10, SLC12A6, STX6, TBK1, TIRAP, TOMM40, TRPM4, WNT4

Column: NIHMS1554664-supplement-Sup_DataSet_6.xlsx-Go_Neuron_BD-Unnamed_140
Genes (26): ASS1, ATF3, BEST1, CACNG6, CACUL1, CYP27B1, DGKI, FAM13A, GAD2, GLI1, GUCA1B, HADHB, INHBA, JTB, MTNR1A, NEK11, PPP1R9A, PTGES2, PTPN11, RAB5A, REG1A, SFTPA2, SLC26A6, SLC5A2, TBC1D12, TRPM1

Column: NIHMS1554664-supplement-Sup_DataSet_6.xlsx-Go_Neuron_BD-Unnamed_141
Genes (26): ADCYAP1, ALDH2, ATP13A2, CHRM1, CTNNB1, CYP2C8, DPYSL5, ERRFI1, GNAT2, GRIN2B, INHA, INHBB, IRF7, KPNB1, MAPKAPK3, NRXN1, PARP11, PDE3B, PRKAA1, PTGES, RAP1GDS1, RASA1, RPS27A, SLC2A8, TRIM23, TRPM4

Column: NIHMS1554664-supplement-Sup_DataSet_6.xlsx-Go_Neuron_BD-Unnamed_142
Genes (25): ACAP2, ACRBP, ACVR2B, AMFR, CD300LF, CNNM4, DAPL1, DDB2, EDN3, FGF5, GIT2, HCLS1, HSD17B12, HTR1E, MAP4K2, MMUT, PARK7, PKDREJ, RALB, SERPINF1, SH2D6, SIK1, SLC6A4, UNC13C, VDR

Column: NIHMS1554664-supplement-Sup_DataSet_6.xlsx-Go_Neuron_BD-Unnamed_143
Genes (25): AGRP, AKT1, BANK1, BMP8B, CYTH1, DDC, DGKQ, ECT2, ERCC5, FGF2, GRM5, GRTP1, IFNG, IL17C, KCNB1, KCNC3, KCNJ4, LRRC70, MAK, NEK4, NUAK2, RAB19, SLC40A1, SUV39H2, TSPYL5

Column: NIHMS1554664-supplement-Sup_DataSet_6.xlsx-Go_Neuron_BD-Unnamed_144
Genes (25): ABI3BP, ACVR1, ADAM9, ADRB2, ANO1, ARTN, BNIP2, COPS4, CXCL6, GJA10, GNB3, HADH, IFI16, KCNA10, KDM6B, LCK, MCM9, MTG1, NPRL2, PPP1R9A, THY1, TLR5, TMPRSS3, TTBK1, YWHAE

Column: NIHMS1554664-supplement-Sup_DataSet_6.xlsx-Go_Neuron_BD-Unnamed_145
Genes (24): ADAMTS1, ALB, AMFR, ATP1B1, CNGA4, DMBT1, EGF, EREG, FASLG, FBXO5, GAS6, HMBOX1, IQGAP1, MDM2, MMAA, NAAA, NRBP1, P2RY12, PCNA, PSMD14, S100B, TIAM1, TNFAIP1, TPI1

Column: NIHMS1554664-supplement-Sup_DataSet_6.xlsx-Go_Neuron_BD-Unnamed_146
Genes (25): ADAMTS5, APPL1, ARHGAP17, CASP9, DLG4, DRD5, FN1, GUF1, IFT20, KCNH1, LDHB, PIK3C2G, PRKAG3, REV1, SLC26A8, SPTBN4, TIPE3, TNFSF4, TREML4, UMOD, VAMP1, VLDLR, WNT1, ZC3H12A, ZNF385A

Column: NIHMS1554664-supplement-Sup_DataSet_6.xlsx-Go_Neuron_BD-Unnamed_147
Genes (24): ADCY9, BMP4, BRAF, C1QTNF12, CHRM3, DBI, ELMOD3, ETFBKMT, HUS1, IL15, KCNN3, NENF, NMUR2, NTRK2, P2RY1, PPARD, PPFIA2, RAB34, RNF8, S100A14, SGSM2, STK16, TUBA3E, ZNF385A

Column: NIHMS1554664-supplement-Sup_DataSet_6.xlsx-Go_Neuron_BD-Unnamed_148
Genes (25): ADAMTS3, ADORA1, ARHGDIA, BMP5, CAPN2, CARTPT, CCR6, DRD2, DUSP2, FAM110C, FRMPD2, GPR37L1, HCN3, HMGB1, IL1B, LAMTOR3, NMT1, PASK, PEX5, PTPN22, RAB3GAP1, RIT2, SH3GL3, TRPC4, TTR

Column: NIHMS1554664-supplement-Sup_DataSet_6.xlsx-Go_Neuron_BD-Unnamed_149
Genes (25): ADCYAP1, ADRA1B, CCN2, CNGA3, CXCL13, ETS1, GABRB1, HMGCS1, IL37, IRS2, MTMR6, NCK1, PACRG, PIK3R4, SAMTOR, SAR1B, SERPINI1, SLC23A1, SOS1, STK25, TAOK2, TBC1D9, TBCD, TRPM1, XPA

Column: NIHMS1554664-supplement-Sup_DataSet_6.xlsx-Go_Neuron_BD-Unnamed_150
Genes (25): ADORA1, ANO3, ANXA1, CACNA1A, CDC25C, CDH2, CDK5, ERRFI1, EVI5L, FGF3, GHRH, HLCS, HMGCR, IL2, MIOS, MRAP, MYC, PELI1, PRKD3, PSPN, QKI, RAB3C, SCN1A, SLC27A2, TIRAP

Column: NIHMS1554664-supplement-Sup_DataSet_6.xlsx-Go_Neuron_BD-Unnamed_151
Genes (24): AAK1, ADORA2B, AQP3, ARRB1, CBS, FGF7, GFRAL, GJB2, IL18, IL4, IRAK4, NFASC, P2RX4, PARK7, PPP1R9A, RAB6B, RAPGEF2, RGS5, SLC26A5, SLC4A10, SPP1, SYTL1, TNFSF9, TTK

Column: NIHMS1554664-supplement-Sup_DataSet_6.xlsx-Go_Neuron_BD-Unnamed_152
Genes (25): AKR1C3, AMBRA1, BSN, CD70, ETFA, FGF1, FGF23, FGFR4, GJA10, GPATCH3, GPR37, GUCA1C, HTR1B, IFNAR2, MARK1, NCF2, NEK7, NGB, NME5, P2RY6, RGS16, RHOC, SLC10A4, SYPL2, WRN

Column: NIHMS1554664-supplement-Sup_DataSet_6.xlsx-Go_Neuron_BD-Unnamed_153
Genes (24): AKAP13, AQP4, BCL6, CACUL1, CALM3, CDK4, CYP1A1, FOLR2, HCN1, KCNH1, KLHL3, MADD, NSMF, PGF, PJA2, RBP1, RPL29, RRAGA, SIPA1L2, SRC, STXBP5L, TNFSF14, TNNI3K, TRPC3

Column: NIHMS1554664-supplement-Sup_DataSet_6.xlsx-Go_Neuron_BD-Unnamed_154
Genes (25): AKT3, ATP6V1B2, BRCA2, CDK5, CKB, CORO1C, DAG1, FCRL3, FSHR, FSTL1, GNA14, GNRH2, GRM1, HNRNPA1, IMPA2, LGR4, MIP, PDGFA, RGS4, SLIT2, SNAPIN, TGFB3, TSC1, USP4, WNT5A

Column: NIHMS1554664-supplement-Sup_DataSet_6.xlsx-Go_Neuron_BD-Unnamed_155
Genes (25): ATP6V0D2, BMP2, CDK18, CHUK, DRC9, FGF6, GNAQ, HCN3, ILK, INSL6, KCNH3, MAP3K7CL, MDM2, MTOR, NSMF, PCOLCE2, PIK3R5, PML, S1PR1, SCAP, SH2B2, SLC19A1, STK11, TBCK, ZFYVE1

Column: NIHMS1554664-supplement-Sup_DataSet_6.xlsx-Go_Neuron_BD-Unnamed_156
Genes (25): APOA1, ARHGDIB, CKB, COMMD3, ERBB2, FLRT3, FPR2, HSP90B1, INSL4, ITSN1, KCNMB4, MORC1, MX1, NDEL1, PF4, PLCH1, POLG, RACGAP1, RASA1, RGS8, RPS6KA1, SLCO4C1, SNAP47, TIAM1, UBA52

Column: NIHMS1554664-supplement-Sup_DataSet_6.xlsx-Go_Neuron_BD-Unnamed_157
Genes (25): ARHGAP26, CD34, CLEC3B, COPS3, CPNE1, DRD2, DUSP19, EIF2B1, FGF18, FPR1, GDF5, GPD2, IFNA6, IL6, ILK, KCNK1, MARS1, PLPP2, PPFIA4, RAB28, RAB3GAP2, ROPN1B, STK11, TMPRSS5, USP17L2

Column: NIHMS1554664-supplement-Sup_DataSet_6.xlsx-Go_Neuron_BD-Unnamed_158
Genes (24): CHRND, CIB2, ENDOG, FBXO22, FXYD4, GHRL, GPX1, IFNA8, IRGM, LIPH, MRAS, PDLIM5, PRRT2, PTPA, RXFP1, SGK1, SLC29A2, SLURP1, SNX17, SYT2, TBC1D30, TP53, VAV1, WDR48

Column: NIHMS1554664-supplement-Sup_DataSet_6.xlsx-Go_Neuron_BD-Unnamed_159
Genes (25): ACADL, AKT1, ARAP3, ARHGAP18, CACNB3, CAMK2N2, DNAH1, EDN2, EIF5B, GNB3, IL10, INS, LPAR3, LRP8, LRPAP1, PNOC, RAB5A, RBFOX3, SIK1, SLC22A1, SLC9D1, TLR9, TNFSF18, TRPM6, TTYH3

Column: NIHMS1554664-supplement-Sup_DataSet_6.xlsx-Go_Neuron_BD-Unnamed_160
Genes (25): ACVR1, APP, ARHGAP35, ARL1, CX3CR1, IL22, ITGA2, KCNA6, KIT, LILRA4, MC1R, MYO1D, NEK6, PCSK9, PECR, PI4KB, PRKCD, PTGER4, RIC8B, RRM1, SCN2A, SNCA, TIAM2, TNFSF11, TXN

Column: NIHMS1554664-supplement-Sup_DataSet_6.xlsx-Go_Neuron_BD-Unnamed_161
Genes (24): ADRA1D, AKT1, ANK3, APAF1, ARFGEF3, BRAF, CPLX1, CRHBP, GFER, GNG3, KLF4, LILRA2, MUC20, NEK9, P2RY12, PCSK4, PIP5K1A, PLCD4, PNOC, PTK2B, RGS20, RICTOR, SAMTOR, SCN7A

Column: NIHMS1554664-supplement-Sup_DataSet_6.xlsx-Go_Neuron_BD-Unnamed_162
Genes (24): AGTR1, AKAP6, ARHGAP39, CDK5, CPLX2, CX3CR1, DIRAS3, DTL, FANCL, HBEGF, HDLBP, KCNJ10, LRRC8A, MASTL, NCAPH, NPPB, P2RY1, PPP1R9A, RGS14, RXFP4, SLC31A1, TICAM2, TMEM184A, WFIKKN1

Column: NIHMS1554664-supplement-Sup_DataSet_6.xlsx-Go_Neuron_BD-Unnamed_163
Genes (24): ADCY5, ARFGAP2, ATP6V1G3, CALM3, CPLX1, CTNND2, DGKQ, ERBB4, GABARAP, GBP2, GNRH1, IAPP, IL17B, KDM3A, METTL3, MYC, PARP1, PTK2B, RASGRF2, RGSL1, TPO, TRPC6, UBE2V1, YWHAZ

Column: NIHMS1554664-supplement-Sup_DataSet_6.xlsx-Go_Neuron_BD-Unnamed_164
Genes (24): ADM2, CAMKMT, CDC42EP2, CTNND2, CYP4V2, FOXA3, FXYD6, GBP4, IL5, KCNJ1, LIPC, LYN, NTRK2, PIK3CA, PLEK, RIPK1, SLC9A4, SOS1, SPRED1, TBC1D15, TNFSF10, VAV2, XCR1, ZNF804A

Column: NIHMS1554664-supplement-Sup_DataSet_6.xlsx-Go_Neuron_BD-Unnamed_165
Genes (24): ACVR2A, ADAMTS15, ADCY6, ARHGAP9, AVPR1A, CACNA1B, CHD5, COPA, EPAS1, FGF1, FXYD2, GABARAP, GTPBP8, IL18BP, KCND3, KCNK13, LIF, LSM14A, PIK3R1, PPM1D, RGS18, SCRIB, SLC4A10, TAOK1

Column: NIHMS1554664-supplement-Sup_DataSet_6.xlsx-Go_Neuron_BD-Unnamed_166
Genes (23): ASAP2, BAG5, C1QTNF2, CIT, CKS2, CLCA2, CLDN7, FBN1, GNL3, GPD1L, GPR149, IL23R, KRT20, LIN7C, MAP6, NPY, RHBDD1, SPR, TRAPPC13, TRPC6, TSNAX, VGF, ZNF804A

Column: NIHMS1554664-supplement-Sup_DataSet_6.xlsx-Go_Neuron_BD-Unnamed_167
Genes (23): ANXA2, BCL2, CALHM2, CATSPER3, DHCR24, FDX1, FRS2, GPHN, INHBA, INS-IGF2, MC5R, NAV2, PDGFRB, PEA15, PIK3R1, PKN1, PLA2G7, PREX1, RABGAP1L, RHOBTB3, SMN1, STK11, SYT8

Column: NIHMS1554664-supplement-Sup_DataSet_6.xlsx-Go_Neuron_BD-Unnamed_168
Genes (23): ADCY3, ANGPTL8, ARHGAP40, CADM1, CDK2, CHRNA1, DRD2, ECT2, EGFR, EVA1C, GFM2, GTF2H2, ILK, KICS2, PRNP, RAMP3, RASGRP3, RIC8A, SCP2, SPTBN2, UTRN, VANGL2, ZNF541

Column: NIHMS1554664-supplement-Sup_DataSet_6.xlsx-Go_Neuron_BD-Unnamed_169
Genes (22): ACVR1C, CNKSR3, CYP1B1, DUSP19, EGFR, GDF1, GEM, GRIK4, GTF3C4, HTR1A, ITGAV, LEP, MAPK7, PARK7, PEX5L, PLAU, PLPP5, RANBP2, RIN1, TACSTD2, TNP1, ZNF146

Column: NIHMS1554664-supplement-Sup_DataSet_6.xlsx-Go_Neuron_BD-Unnamed_170
Genes (23): ADORA1, ARHGEF26, ASAP1, AUH, CNIH2, CNR1, DOC2A, EPO, GTF2F1, INHA, KCNJ16, LEPR, MSTN, PRKCB, RASEF, RGR, RIOK1, SEZ6L2, SLC40A1, SLC51B, SOAT2, UCN3, UCP2

Column: NIHMS1554664-supplement-Sup_DataSet_6.xlsx-Go_Neuron_BD-Unnamed_171
Genes (22): ADPRHL1, AJAP1, ARF6, CDH8, DRD2, GRK4, HCN4, LSM1, NCOA3, NEK10, P2RY2, PLK1, PLPPR1, PSAPL1, PXDN, RPE65, RTKN, SLC5A10, SOST, SPACA1, TRIP10, USP8

Column: NIHMS1554664-supplement-Sup_DataSet_6.xlsx-Go_Neuron_BD-Unnamed_172
Genes (23): ATP5MC3, BAIAP2, BMP2, BMS1, BNIP3, CHEK1, EDN3, EIF2B4, FOXO3, GBGT1, GDF15, GM2A, GPRC5B, GSTM4, HTR1F, KCNA2, KCNA6, NR5A2, PPP3CA, STK35, THY1, TRPC3, UCN
